Paper: PMC6049871
Source: Rummagene, which extracts columns of genes from supplementary tables. Genes are given as human symbols even where the study used another organism, and not in the table's order.

Column: oncotarget-09-29772-s002.docx-0-Gene_Symbol
Caption: canonical pathways related to angiogenesis in U87TRAF3IP2KD cells (versus U87control shRNA cells; Figure 2C; **Supplementary Tables 1**)
Genes (169): ASNS, AURKA, AURKB, BARD1, BEX2, BIRC5, BLM, BRCA1, BRCA2, BTG3, BUB1, BUB1B, CCNA2, CCNB1, CCNB2, CCNE2, CCNF, CCP110, CDC14A, CDC20, CDC25A, CDC25C, CDC45, CDC6, CDCA5, CDCA8, CDK1, CDK2, CDK6, CDKN3, CDT1, CENPA, CENPE, CENPF, CENPH, CENPI, CENPK, CENPM, CENPN, CENPO, CENPU, CENPW, CEP57, CEP78, CHAF1A, CHAF1B, CIT, CKS1B, CKS2, CLSPN, CPAP, CUL1, CXCL8, CYLD, CYP1A1, DBF4B, DDIAS, DDIT3, DHCR24, DLGAP5, DTL, E2F1, E2F2, E2F7, E2F8, ECT2, ERCC6L, ESCO2, FANCI, FBXO5, FEN1, FGF2, FOXM1, GADD45B, GAS2L3, GINS1, GINS2, GINS4, GMNC, GMNN, GTSE1, HAUS2, HJURP, IL12A, INCENP, ING1, IQGAP3, IRF1, KIF18A, KIF18B, KIF20A, KIF20B, KIF23, KIF2C, KNL1, KNTC1, MAD2L1, MAPK6, MAPRE3, MASTL, MCM10, MCM2, MCM3, MCM4, MCM5, MCM7, MCM8, MELK, MTBP, MUC1, MYBL2, NASP, NDC80, NEK2, NEK7, NGF, NUF2, ORC1, ORC6, PARD6B, PCNA, PHGDH, PID1, PIM1, PLK1, PLK4, POLA1, POLE, PPP1R15A, PRIM1, PRKAG2, PTGS2, PTPN3, RACGAP1, RALB, RASSF4, RBL1, RCC1, RFC2, RFC3, RFC4, RFC5, RFWD3, RHNO1, RRM2, SESN1, SESN2, SGO1, SGO2, SIRT1, SKA1, SKA2, SMAD6, SPAG5, SPC24, SPC25, TACC3, THBS1, TICRR, TOP2A, TP53INP1, TSPYL2, TTK, TUBA1A, TUBG2, TYMS, UBE2C, UHRF1, ZWINT

Column: oncotarget-09-29772-s004.docx-0-Gene_Symbol
Caption: related to angiogenesis in U87TRAF3IP2KD cells (versus U87control shRNA cells; Figure 2C; Supplementary Tables 1–**4**)
Genes (247): ABCA2, ABCC3, ACYP1, ADA, ADAM12, ADAM19, ADAM23, ADAMTS12, ADAMTS5, ADAMTSL1, ADCY8, ADM, AGRN, AK5, ALAD, ALDOC, ALG10, ALG10B, AMPD3, ANGPT2, APOH, APOL2, ARHGAP29, ARSG, ARSI, ARSL, ASNS, ATP13A2, ATP1A2, ATP23, ATP2B4, AURKB, B4GALNT1, BCL11B, BIRC3, BIRC5, BLVRA, BRCA2, BUB1, BUB1B, CA2, CA9, CAT, CCNB1, CDC20, CDCA5, CDCA8, CDK2, CEBPG, CENPA, CENPE, CENPF, CENPH, CENPI, CENPK, CENPM, CENPN, CENPO, CENPU, CHRM3, CIT, CLYBL, CPA4, CPE, CPQ, CPT2, CROT, CYBRD1, CYP1A1, CYP2J2, DDAH1, DDIT4, DGKE, DHCR24, DHCR7, DHRS2, DHRS9, DLGAP5, DNAJA1, DNASE1L1, ECE1, EDN1, EDNRB, EGR1, EIF1AX, ELOVL7, EME1, ENDOD1, ENOSF1, ERCC6L, ERMP1, ESCO2, ESPL1, EXO1, EXOSC8, FBXO5, FHIT, FMO4, FOXM1, FUCA1, FYCO1, GAA, GALNT10, GALNT11, GCH1, GEN1, GGH, GIP, GLS, GM2A, GNG2, GSTM2, GSTT1, HES1, HHIPL2, HMGCS1, HMOX1, HNRNPD, HSPA1B, IDUA, IER3, IGFBP4, IL1B, INCENP, KIF18A, KIF2C, KNL1, KNTC1, LBR, LDLR, LDLRAP1, LHPP, LIPA, LPCAT1, MAD2L1, MAN1B1, MCM10, MCM2, MKI67, MMP1, MMP12, MSMO1, MUC1, MVD, MVK, MYLK, MYO18A, NDC80, NEK10, NEK2, NEK7, NFKB1, NFKBIA, NPTXR, NRXN2, NUDT1, NUDT12, NUF2, NUP58, ODC1, ORMDL3, OTUB2, P3H2, PAFAH1B2, PDE1A, PDGFRB, PDIA5, PFKFB3, PGAP3, PHGDH, PID1, PLA2G15, PLA2G4A, PLA2G4C, PLK1, POLA1, PON2, PPIP5K2, PREX1, PRIM1, PRKAG2, PRLR, PRPS1, PTGES3, PTGS2, PYGL, QPRT, RACGAP1, RDH11, RDH5, RECK, RNASEH2A, RNASEL, RPL37, RRM2, SC5D, SGO1, SGO2, SHH, SIRT1, SKA1, SKA2, SLC22A4, SLC3A2, SLC7A5, SLCO4A1, SNAP25, SNRPE, SPATA20, SPC24, SPC25, SPOCK1, SQLE, SRD5A2, ST3GAL5, ST6GALNAC6, ST8SIA5, STARD5, STS, SULT1C2, TCN2, TGFBR2, TGM2, THAP10, THBS1, THSD4, TIMP2, TIMP3, TK1, TMPPE, TP53I3, TPRA1, TRIB3, TUBA1A, TYMS, UGT1A8, UHRF1, UNC13B, UROS, VAPA, VAV3, VNN1, YOD1, ZC3H12A, ZC4H2, ZNFX1, ZWINT

Column: oncotarget-09-29772-s003.docx-0-Gene_Symbol
Genes (124): ADA, ADM, AGRN, ALDOC, APH1B, APOH, ASNS, ATG3, AURKB, BARD1, BCL11B, BEX2, BIRC3, BIRC5, BRCA1, BRCA2, BTG1, BUB1, BUB1B, CADM1, CAT, CBX4, CCKBR, CCL2, CD74, CDK1, CKAP2, CLIP3, CLSPN, CSF2, CUL1, CYLD, DAPL1, DDIAS, DDIT4, DEPTOR, DHCR24, DHRS2, DRAM1, DUSP6, E2F1, E2F2, ECE1, ECT2, EDN1, ELAPOR1, ELMO1, EPHA7, ESPL1, F2R, FAIM2, FGF2, GADD45B, GCH1, GJA1, GRAMD4, GRIK2, GULP1, HELLS, HGF, HMGB2, HMOX1, HSPA1B, IER3, IL12A, IL1B, IL24, IL6, IRF1, ITGA1, KDR, LMNB1, MAD2L1, MELK, MINDY3, MUC1, MYO18A, NET1, NFKB1, NFKBIA, NGF, NRG1, PEG10, PIM1, PLA2G4A, PLK1, PPP1R15A, PREX1, PRLR, PTGS2, RALB, RFFL, RNF144B, SCN2A, SEMA3A, SERPINB2, SHH, SIRT1, SLIT2, SMAD6, STIL, TGFA, TGFB3, TGFBR2, TGM2, THBS1, TIAM1, TJP2, TNFAIP3, TNFRSF11B, TNFRSF9, TNFSF14, TOP2A, TP53I3, TP53INP1, TPX2, TRAF1, TRAIP, TRIB3, UNC13B, VAV3, VNN1, XRCC2, ZC3H12A
